Source: Rummagene, which extracts columns of genes from supplementary tables. Genes are given as human symbols even where the study used another organism, and not in the table's order.

Genes (17): ACYP2, ATP6V0E2, B3GAT1, DRC4, DUSP10, HS3ST1, KRABD3, LRRC8C, MC1R, NIPAL2, PHF10, RASSF8, SYT8, TMEM161B, USP15, ZNF467, ZNF862
Column: Table_2.docx-0-Supplementary_Table_2_Survival-associated_eRNAs_and_their_predicted_target_2
Caption: 1,559 candidate eRNAs, which were significantly correlated with patients’ OS (Kaplan–Meier, p < 0.01; **Supplementary Table 2**)  Click here for additional data file

Paper: PMC8812487
